Paper: PMC9822106 (part 165 of 178)
Source: Rummagene, which extracts columns of genes from supplementary tables. Genes are given as human symbols even where the study used another organism, and not in the table's order.

Column: pcbi.1010761.s009.xlsx-Fib_GEMs-V4163
Genes (16): CCDC97, RECK, SEMA7A, PDE4A, DNAJC13, CADM1, KRT15, TAB2, MMP11, ARHGEF6, SAMD4A, RERE, ACTC1, R3HDM2, GALT, YPEL1

Column: pcbi.1010761.s009.xlsx-Fib_GEMs-V4164
Genes (18): ALPK1, ZNF25, C1orf174, PTPN9, LY6K, SCX, HYAL2, STRN, AP5B1, BRCC3, IL1R2, APBB3, NECTIN2, MTMR12, GSTP1, DUSP5, MKNK2, SLC7A5

Column: pcbi.1010761.s009.xlsx-Fib_GEMs-V4165
Genes (18): ZNF345, PDE7A, POMT1, BCLAF3, ADAM17, SIN3A, LRIG1, ZNF583, SNX29, MAP3K10, RAB13, FTL, LEPR, ODAD3, TRAPPC2, MYOM2, RAMP1, TMOD1

Column: pcbi.1010761.s009.xlsx-Fib_GEMs-V4166
Genes (19): MON1B, PDPR, ZNF688, GNA15, NFIB, ABHD18, MCRIP2, PLA2G6, PPFIA1, TFRC, PELI2, FAM91A1, C5orf22, ZNF274, HYCC2, TRAPPC8, RNF44, GSK3B, ZNF740

Column: pcbi.1010761.s009.xlsx-Fib_GEMs-V4167
Genes (18): CEACAM6, TMEM88, ZNF783, SPON2, RESF1, RGS2, PRMT2IP, TVP23C, RBM41, TCEAL9, MEX3C, CEP128, CARNMT1, TTC32, XPO7, CTSO, STAU2, KLHDC7B

Column: pcbi.1010761.s009.xlsx-Fib_GEMs-V4168
Genes (17): ZKSCAN1, NUSAP1, ZDHHC17, ZNF273, UBE4B, SH3BP2, GRHL1, RPRD2, AURKB, SCYL2, GATAD1, ABCC1, GPAT4, ABHD14A, MAML2, WDR82, CSGALNACT1

Column: pcbi.1010761.s009.xlsx-Fib_GEMs-V4169
Genes (15): NHERF2, DENND4A, RBM14, MPPE1, IFI6, CSF3, TMEM229B, FBXO9, ADCY7, RNF157, ZNF41, ULK3, ENPEP, PIEZO1, ZNF678

Column: pcbi.1010761.s009.xlsx-Fib_GEMs-V4170
Genes (18): INPP5K, PPP1R35, THAP2, FBXO11, YTHDF1, NPEPPS, SLC38A9, CD7, ZNF264, ZNF184, TTC32, SYNGAP1, WNT10A, ACAP3, CD79A, SBF2, AP1M1, NKG7

Column: pcbi.1010761.s009.xlsx-Fib_GEMs-V4171
Genes (16): MTERF1, KCNE1, TMED8, ACSS1, KICS2, BBC3, PRR4, CD83, CREB5, ZNF74, PNP, LATS1, CSF3R, LYST, DRAXIN, S100PBP

Column: pcbi.1010761.s009.xlsx-Fib_GEMs-V4172
Genes (15): ACSL1, MALT1, ARHGAP17, MORN3, SERPING1, MEF2D, CHD7, DDX3Y, SEC23A, GRAMD4, OSCAR, CA13, CYSLTR2, GSPT2, PUS10

Column: pcbi.1010761.s009.xlsx-Fib_GEMs-V4173
Genes (17): PSPC1, KLHL26, RAB9A, UGGT1, SLC18B1, UBXN11, PIK3R1, EGLN3, VPS9D1, TRMT13, CLASP1, SPINT2, TFE3, COL3A1, COX4I2, NAA30, ARHGAP25

Column: pcbi.1010761.s009.xlsx-Fib_GEMs-V4174
Genes (18): MCPH1, MAP9, SEMA4A, FBXO33, CCL3L3, PPIF, RUFY1, DGCR8, VCPKMT, MMP1, ZNHIT6, UQCC5, DOCK11, MPV17L, KMT2D, ADA, PABIR2, SEMA7A

Column: pcbi.1010761.s009.xlsx-Fib_GEMs-V4175
Genes (18): NCOA4, TDO2, RBM45, PBX3, TENT5A, EMILIN1, RGS1, ID1, TMEM167B, SLC38A7, COL5A3, PIGM, PRKCD, NAPB, PDGFRA, LMBR1L, LGALS3, RASGRP1

Column: pcbi.1010761.s009.xlsx-Fib_GEMs-V4176
Genes (16): STRN4, ARSB, PLAUR, REC8, H4C5, B3GNT2, IRF2BP2, PDLIM4, C21orf91, C3orf38, EP400, CLMN, NFE2, PAQR8, SMARCA2, UBXN7

Column: pcbi.1010761.s009.xlsx-Fib_GEMs-V4177
Genes (17): MAST3, PCYT2, TLR2, NAIF1, RAMP1, FXYD3, NUDT7, PRPF18, SCAI, MGST1, PITPNM1, AQP1, ZKSCAN2, LGALS3, ZC3H12A, HHEX, SPSB2

Column: pcbi.1010761.s009.xlsx-Fib_GEMs-V4178
Genes (19): CPPED1, PRCP, KLC1, ZNF75A, TATDN2, GPRC5A, TCF20, PGGHG, ASXL2, ZNF467, GPR155, APOLD1, CYP27A1, BLTP1, PCED1A, NOL9, ZNF587B, NR2F2, CLDN14

Column: pcbi.1010761.s009.xlsx-Fib_GEMs-V4179
Genes (17): RCAN2, DUSP2, ATP10D, ZNF91, HELZ2, SPIDR, TGFA, KRI1, FCGR2B, UBE3D, MGST2, CNNM3, ZBTB25, INPP4B, PHACTR1, APOBEC3A, LILRA2

Column: pcbi.1010761.s009.xlsx-Fib_GEMs-V4180
Genes (17): CAPN7, SPINT1, RBM12B, RALGAPA1, MICAL2, PPM1D, BRD3, MXI1, ZNF142, DHX37, CXCL16, ZNF282, ABTB3, KLRD1, KDM6A, CCDC88B, TNIK

Column: pcbi.1010761.s009.xlsx-Fib_GEMs-V4181
Genes (17): TULP4, TOP3B, GPR68, FGFBP1, CA13, LRRC8B, MT1E, TACSTD2, CACNA2D3, C1orf54, HMGCR, MAGIX, DIP2B, PLXNB2, CFAP20, ENPP4, TSPAN13

Column: pcbi.1010761.s009.xlsx-Fib_GEMs-V4182
Genes (17): PRG4, MCM9, TUBE1, CHORDC1, CHERP, PPP1R3B, SLC46A3, TARBP1, SUN1, TRERF1, NBPF20, CPNE2, CD36, STK36, GATA2, FHL3, TOP2A

Column: pcbi.1010761.s009.xlsx-Fib_GEMs-V4183
Genes (19): MDM4, CHD8, UPP1, RALGAPB, ALS2, FKBP15, PRCD, IFITM10, POLR3E, NRGN, NCOA2, XRCC4, CHST2, S100A6, APLN, CD5, RUNX1, SGK3, RAPGEF2

Column: pcbi.1010761.s009.xlsx-Fib_GEMs-V4184
Genes (16): IER5L, HOMER1, ABHD10, F2RL3, KIF21A, MMP19, ZNF253, ZNF688, NCALD, FGF4, ZNF502, CASC3, ABHD18, SNTB1, CALML3, TGM2

Column: pcbi.1010761.s009.xlsx-Fib_GEMs-V4185
Genes (15): C2orf68, PTPRE, UTY, CCND1, GNS, MACIR, ADCY4, TRAF3, MRE11, EXOC6, SF3A1, CSGALNACT2, BROX, ARL4A, CARNMT1

Column: pcbi.1010761.s009.xlsx-Fib_GEMs-V4186
Genes (18): CDAN1, ZFAND2A, HUS1, MT1M, HDAC9, PLXDC2, CIC, VPS36, CHORDC1, SCAF8, APBB1, NDE1, LHPP, VPS13B, MRPS24, MSI2, METTL22, CCL5

Column: pcbi.1010761.s009.xlsx-Fib_GEMs-V4187
Genes (16): MDC1, NT5C3A, CDKN1C, PPFIBP1, ZNF347, COL6A2, VCAM1, SLC16A13, ZNF585B, TBC1D15, SEMA6B, CCDC88A, CPPED1, ZBTB1, IDNK, ATG13

Column: pcbi.1010761.s009.xlsx-Fib_GEMs-V4188
Genes (16): ABCC10, BAG5, UBE3D, RECQL, DST, RETREG1, HEY1, RANBP10, TAOK1, NAALADL1, KIN, PLAC9, ADCY4, ZZEF1, AMPD2, SOCS2

Column: pcbi.1010761.s009.xlsx-Fib_GEMs-V4189
Genes (15): CLDN7, CTBP2, FAM24B, SEC24A, MICB, ULK2, ATF7IP, DDHD2, RAB24, HDAC4, SPIN2B, PCIF1, ALG11, ITGA10, GCC1

Column: pcbi.1010761.s009.xlsx-Fib_GEMs-V4190
Genes (17): ZNF267, ZEB1, KIF21B, LEAP2, SGK1, BRAF, TMEM244, GM2A, HOPX, RDH5, PIGB, JDP2, TMEM33, CREB1, TNNC2, ARAP3, ARNT

Column: pcbi.1010761.s009.xlsx-Fib_GEMs-V4191
Genes (17): PRCP, MED16, MMP17, ATM, EDEM3, LAMA3, C11orf96, CSF1R, VPS45, PRR12, NME8, RAP1GDS1, NHERF2, CDK11A, SAMD4B, CASP2, SCAMP4

Column: pcbi.1010761.s009.xlsx-Fib_GEMs-V4192
Genes (17): BGN, LIMK1, CD68, TNFSF15, BROX, CKB, SP140L, MKNK2, FADS3, C12orf75, ZNF44, SYT15, ZNF570, FUOM, DIS3L2, TAMALIN, ZRSR2

Column: pcbi.1010761.s009.xlsx-Fib_GEMs-V4193
Genes (18): TMEM192, ZCCHC24, ACSL4, DCAKD, CALD1, ZFYVE26, MTERF2, TNNT1, RNF168, EFNA1, MTFP1, TMEM65, KRT19, PBXIP1, RC3H2, ZNF430, DYSF, KLHL20

Column: pcbi.1010761.s009.xlsx-Fib_GEMs-V4194
Genes (16): WRN, DNAJC5, FHOD1, VIRMA, EPC2, UBLCP1, SERAC1, RGCC, PGAP1, CHMP7, PLAT, TBC1D14, AP1M1, FBRSL1, ATM, PABPC3

Column: pcbi.1010761.s009.xlsx-Fib_GEMs-V4195
Genes (14): EGR2, ZNF557, ANKRD44, RAPGEF1, RBM34, BCAS3, INTS15, ATXN3, TRAPPC10, ZNF785, HVCN1, MAN1A1, MOAP1, RFWD3

Column: pcbi.1010761.s009.xlsx-Fib_GEMs-V4196
Genes (17): PBX3, NIN, NCOA6, HBB, P4HA2, SAMD1, VIRMA, ITGB6, GPX3, SNX22, ZNF775, MRPL1, ACER3, MEGF9, SYNE3, BAHD1, MILR1

Column: pcbi.1010761.s009.xlsx-Fib_GEMs-V4197
Genes (16): TRIM4, ZNHIT6, NDE1, ABHD18, IGIP, PDE12, AP4B1, DHX34, COL9A3, C6orf132, B3GNT5, DNAH1, GNAO1, SYTL3, ZSCAN26, VHL

Column: pcbi.1010761.s009.xlsx-Fib_GEMs-V4198
Genes (17): STIM1, NFATC1, MAN2A2, FAM76B, MTMR10, TAPBPL, TUBE1, SGPP1, ZNF350, DBF4B, MGP, ZNF540, MAPK8IP3, FBN2, DCAF15, FAM76A, SLFN12L

Column: pcbi.1010761.s009.xlsx-Fib_GEMs-V4199
Genes (19): ERRFI1, DZIP3, FAM193A, NPEPPS, TTC13, SLC4A8, SYNE1, NNMT, MICB, WDFY3, TSPAN7, GTF2IRD2, UBA1, CAVIN2, TAF1, DPYSL2, SC5D, ZNF329, ACCS

Column: pcbi.1010761.s009.xlsx-Fib_GEMs-V4200
Genes (16): SMCO4, DDX19A, FBRS, ECD, WFDC1, NOTCH3, CEP120, CHRNE, FAIM2, IDE, PTAR1, CISH, TFPI, CBFA2T2, BBC3, ARMCX5

Column: pcbi.1010761.s009.xlsx-Fib_GEMs-V4201
Genes (18): TNFRSF10D, TRPM7, SLC24A1, DUOX1, RBM45, SETD7, ADGRF5, USP32, KAT6B, WHRN, ZBTB1, VCPIP1, HAGHL, LEMD3, WNT10A, CSF1, EXOC3, EPHA4

Column: pcbi.1010761.s009.xlsx-Fib_GEMs-V4202
Genes (18): BRWD3, SCX, CTC1, LCAT, ITCH, NFKBID, TSHZ2, PLPPR2, FSTL1, HOXB2, MDK, NVL, CXCL5, CDADC1, ETFBKMT, HSPBAP1, CA13, SPIN2B

Column: pcbi.1010761.s009.xlsx-Fib_GEMs-V4203
Genes (13): SETX, CCNK, SECTM1, MEOX1, VPS39, MX1, FAM13B, TSPAN2, PARP10, COL6A2, FCER1G, POLG, TRAK2

Column: pcbi.1010761.s009.xlsx-Fib_GEMs-V4204
Genes (16): BCDIN3D, FUCA1, TNKS2, PROSER3, SNX10, ZNF431, SLC18A2, ZC3H10, AEBP2, NDRG2, ITPRIPL1, IRF2BPL, ZNF559, CIPC, POC5, CLEC14A

Column: pcbi.1010761.s009.xlsx-Fib_GEMs-V4205
Genes (17): ZNF26, DDX3Y, USP32, CRABP2, CXXC1, COQ10A, NSF, HIC2, DTNBP1, PAK1, FOXP4, PMEPA1, SECTM1, COL7A1, HAUS3, HUWE1, ACTN1

Column: pcbi.1010761.s009.xlsx-Fib_GEMs-V4206
Genes (18): TIE1, TMEM140, FRMD4B, ARMCX4, SLC43A1, S100A4, AP3S2, WDR76, BGN, DDI2, ATG2A, TIMP1, TFDP2, SRF, N4BP2, ZNF577, ADPRH, UACA

Column: pcbi.1010761.s009.xlsx-Fib_GEMs-V4207
Genes (18): LRRN3, ZBTB4, PHC1, MILR1, PAN3, NCOR2, SNAI2, RBM34, DNMT3A, GPBAR1, KBTBD11, TLE1, NOXA1, RTP4, MGST1, CAMK2D, CYP4V2, NCDN

Column: pcbi.1010761.s009.xlsx-Fib_GEMs-V4208
Genes (19): CPQ, PCOLCE2, THUMPD1, PDGFD, RNASE1, STAG1, IFITM1, CISH, NUDT17, TBC1D20, FMO5, KIAA1143, AQR, CCDC186, DLG1, METTL18, MRI1, ZNF516, SLC38A7

Column: pcbi.1010761.s009.xlsx-Fib_GEMs-V4209
Genes (15): MIA3, TAGLN, AZI2, GPX1, ZNF761, SCRN2, ST6GALNAC6, FMOD, NINJ2, RNASEK, TSPAN1, S100A14, IPMK, TMEM106B, SH3YL1

Column: pcbi.1010761.s009.xlsx-Fib_GEMs-V4210
Genes (16): TMLHE, SLC25A26, SCT, FEZ1, SIN3B, ZNF563, GALK2, MTA2, TBC1D25, USP53, HDAC9, ZHX2, ZNF587, PCDH1, NCOA2, FBRS

Column: pcbi.1010761.s009.xlsx-Fib_GEMs-V4211
Genes (15): NBPF12, RBM14, CAV1, KLK1, HEATR3, SCG5, EXOC3, GABBR1, ZKSCAN3, SMAD9, CEP85L, SPSB2, ZCCHC24, TUBA1C, HNRNPUL2

Column: pcbi.1010761.s009.xlsx-Fib_GEMs-V4212
Genes (17): ICA1, ZNF665, BASP1, TMEM182, DCLRE1C, SWT1, EPB42, UXS1, GTF2H2, ULK1, ZFP62, ANO6, ACTB, WDR89, CNN3, DBF4, ID2

Column: pcbi.1010761.s009.xlsx-Fib_GEMs-V4213
Genes (15): TSLIG3C, TNNT1, GEMIN7, TDRD9, KDM6B, PUS7L, CMTM2, TBKBP1, ZNF799, KMT2B, SLC2A6, SAT1, PTGS2, PEX6, MRPL38

Column: pcbi.1010761.s009.xlsx-Fib_GEMs-V4214
Genes (17): NUDCD3, TMEM161B, DMAC2L, GARRE1, PLA2G7, CXCL8, JADE2, MRPL38, CD72, RBM12, RABGAP1, TCIM, MGA, POGZ, ZNF487, METTL18, SLC27A3

Column: pcbi.1010761.s009.xlsx-Fib_GEMs-V4215
Genes (18): DYNC2I1, SEPSECS, FAM91A1, CHCHD6, STAMBPL1, ARHGEF26, SLC25A20, ARHGEF40, SLC12A6, PIK3R5, AKR1C3, MS4A2, NXF1, DCAF15, SFI1, IL17RA, DYNLL2, BCL11A

Column: pcbi.1010761.s009.xlsx-Fib_GEMs-V4216
Genes (16): TANGO6, MRE11, KLHL17, CLEC2D, KIAA2013, SEMA6B, KIAA0232, GCNT4, POC1B, SH2B1, CSF2RA, RAMP1, MAU2, ATG7, SLC16A3, PCBP3

Column: pcbi.1010761.s009.xlsx-Fib_GEMs-V4217
Genes (16): FUOM, TMEM191C, TIGD1, PMS1, IGHMBP2, MCRIP2, ISG15, SEC24D, IGFBP7, FST, COXFA4L3, FBP1, VIPR1, STAC3, RPGR, MAP4K4

Column: pcbi.1010761.s009.xlsx-Fib_GEMs-V4218
Genes (19): TXN, EHMT1, ITGA10, ETS2, ZNF611, SPOPL, DERL3, DTNBP1, SAMD8, LRIF1, THADA, ITGAX, PPM1D, ZMYM6, SERP2, SYNJ1, VPS26B, HIRA, SIDT2

Column: pcbi.1010761.s009.xlsx-Fib_GEMs-V4219
Genes (16): MYD88, ASAP1, DISC1, EXOC8, RBM26, SNX14, KCTD13, GRAMD4, ATP8A1, PIGB, LDLRAD4, SVIL, RABGAP1, ADARB1, ITFG2, MMD

Column: pcbi.1010761.s009.xlsx-Fib_GEMs-V4220
Genes (17): CDK11B, CXCL1, SPEF2, HEXD, CCDC144A, CNOT11, IFI27, PIGN, DHX40, LPIN2, ATOSB, HERC3, TRIM35, LAMB1, FBN1, GABPB2, TACC3

Column: pcbi.1010761.s009.xlsx-Fib_GEMs-V4221
Genes (19): CPVL, EID2B, KCNMB3, CSAD, KAT8, SLC39A8, HTRA3, PDK1, PNPLA8, PAXBP1, ZCCHC18, ZBTB24, TNRC18, PCNA, EPHB6, ANKRD35, MEPCE, PHKA2, IL4R

Column: pcbi.1010761.s009.xlsx-Fib_GEMs-V4222
Genes (18): ATXN7L1, DHX8, RHOT1, MTMR1, LPL, PTAR1, CCDC142, ANAPC1, ZNF480, VCPKMT, HIPK2, PIEZO2, NINJ2, KIF22, HEMK1, KRT19, CABIN1, RPS6KB1

Column: pcbi.1010761.s009.xlsx-Fib_GEMs-V4223
Genes (16): MAP3K8, C2CD3, TARBP1, TMEM176B, AP3S2, CD40, VAMP1, KLHL21, SAMD4B, APC, EXOC3, CBX4, CLK2, ZC3H8, GDF11, SRRT

Column: pcbi.1010761.s009.xlsx-Fib_GEMs-V4224
Genes (17): CFL2, MFSD8, ANKRD44, GCLM, MT1H, GALNT7, CPLX1, LDLR, DGCR8, CHUK, RASGEF1B, PDK3, WWP2, CEP120, CKLF, OLFML2B, C1S

Column: pcbi.1010761.s009.xlsx-Fib_GEMs-V4225
Genes (17): CCL8, SPATA13, GPHRB, SERPINB8, DENND10, SEMA3A, DDX3Y, CAMK2G, ZKSCAN1, INPP5B, IRF2BPL, POMT1, LIN7A, SCO2, PHF8, STRADB, CTBS

Column: pcbi.1010761.s009.xlsx-Fib_GEMs-V4226
Genes (18): TAF1, WARS1, GDAP2, MAP3K7, EFHC1, BTN2A1, TUT1, CCNT1, COL5A3, OLFML2A, PRSS23, SZT2, CCNY, AGR2, CDC42EP4, GALC, CDCA7, BANP

Column: pcbi.1010761.s009.xlsx-Fib_GEMs-V4227
Genes (16): PUM1, DENND6B, ZNF783, EBLN2, PTCH1, FXYD3, CDC14A, KCTD20, CYB5R1, TXN, C12orf76, RAB33B, ARAP2, C5orf22, PIP, NAF1

Column: pcbi.1010761.s009.xlsx-Fib_GEMs-V4228
Genes (16): BTAF1, KIDINS220, GLUL, ARMC5, CATSPER2, ZNF548, APBB3, LETM2, BGN, CHN1, GBP1, TAF13, UBA7, ARHGEF37, DCTN4, GCNT1

Column: pcbi.1010761.s009.xlsx-Fib_GEMs-V4229
Genes (18): DGCR2, NR4A3, IQSEC1, CEP295, ATP2B1, PMCH, NOSTRIN, FTL, SAMD9, MTF1, ZNF43, ABHD17A, GAS1, CLK2, KCNK5, GNB4, SNCA, VMAC

Column: pcbi.1010761.s009.xlsx-Fib_GEMs-V4230
Genes (17): DSG3, PTPN9, EIF3C, XPC, BCAS4, RANGRF, PRKRIP1, P2RX7, NMT2, INTS3, PHF7, TMOD2, CLEC14A, ZNF414, TTLL3, ZNF318, ST8SIA1

Column: pcbi.1010761.s009.xlsx-Fib_GEMs-V4231
Genes (18): SAMD9, ADAM19, PARP10, PHACTR1, COL6A3, LIMA1, CEP290, RPAP2, NAF1, MAP1LC3B2, TMEM65, GALK2, GTF3C1, CCDC30, TRIB3, GADD45G, LYRM1, FRMD4A

Column: pcbi.1010761.s009.xlsx-Fib_GEMs-V4232
Genes (16): ZFP90, COL6A3, GK5, ZNF432, ATG16L2, CCN2, UBE4A, NEU1, KCTD18, FANK1, KBTBD8, TMCO6, C2orf69, RASA3, PWWP2A, MFGE8

Column: pcbi.1010761.s009.xlsx-Fib_GEMs-V4233
Genes (18): AKAP17A, BTN2A1, AQR, IRF2BPL, HTRA1, AVL9, ZNF646, SPATA20, TMEM168, CFB, MMS22L, DENND6B, MARCKS, FOXP4, UGDH, NPRL2, CSF1, PARP16

Column: pcbi.1010761.s009.xlsx-Fib_GEMs-V4234
Genes (15): SEZ6, BLOC1S3, ZNF692, CSF2, SERPINB7, PDE9A, SYNM, CCDC97, CNOT8, CLIP4, NADSYN1, ZFP14, SLC7A5, S100B, BORCS5

Column: pcbi.1010761.s009.xlsx-Fib_GEMs-V4235
Genes (17): CDKAL1, STIM1, DLL4, TRIM73, GPR162, WDR5B, TRIM59, NFATC1, C6orf136, CTBP1, DAPP1, PEAR1, RAPGEF6, MEGF9, RANBP9, NSUN6, ARMC5

Column: pcbi.1010761.s009.xlsx-Fib_GEMs-V4236
Genes (17): ZNF784, ANGPT2, ERGIC1, DEPDC5, TMEM176A, SLC30A7, S1PR3, TASOR2, ZXDC, HEMK1, VAMP4, PCDH1, EZH1, TAF8, IKZF2, ZNF7, ZNF493

Column: pcbi.1010761.s009.xlsx-Fib_GEMs-V4237
Genes (17): PGAP3, SAMD9, MINDY1, ARHGEF7, KYNU, AGTPBP1, HVCN1, SH3TC1, THAP5, COL4A1, CARMIL2, SCPEP1, LGALS3, INPPL1, FRYL, MRPS24, ALS2

Column: pcbi.1010761.s009.xlsx-Fib_GEMs-V4238
Genes (14): DUSP16, ZZEF1, SDC4, WDTC1, NPRL3, ETV3, SMAD1, TMEM209, RND1, AKAP17A, GJA4, OASL, VPS41, SHLD1

Column: pcbi.1010761.s009.xlsx-Fib_GEMs-V4239
Genes (18): INPP5A, EBLN2, ADCK1, SMARCC2, RPAP2, PLAAT2, MR1, RALGPS2, DDI2, VWA5A, GNLY, PGBD2, ACE, L3MBTL4, EML4, KAT2B, TMT1A, PLPP3

Column: pcbi.1010761.s009.xlsx-Fib_GEMs-V4240
Genes (18): CNOT6, ZNF441, SGSM3, GATA3, ATG2B, CAPS, TGFB3, DMAC2L, AVL9, HPS1, HYCC2, CD4, D2HGDH, POC5, SC5D, KDM1B, KRT23, SYNE1

Column: pcbi.1010761.s009.xlsx-Fib_GEMs-V4241
Genes (16): VPS26B, LRRC8D, JMJD6, RBP5, SEC24D, CLN3, HEXD, TMEM33, KBTBD11, CTBS, BCL6, SLC8A1, NUDT16, PLA2G7, ZNF333, HACD1

Column: pcbi.1010761.s009.xlsx-Fib_GEMs-V4242
Genes (16): TOP3B, ZCCHC24, RALGAPA2, MEI1, PARP16, YPEL2, ZNF324, SERPINI1, FBXO21, SMPDL3A, CEP350, CBFA2T2, FHIP1B, PXDN, VPS18, MEST

Column: pcbi.1010761.s009.xlsx-Fib_GEMs-V4243
Genes (16): BATF, SOS2, TBC1D25, GAB1, CSNK1G3, GCC1, CSTA, TAOK1, SLC7A6, CPSF2, ITFG1, ACLY, CLDN5, TRAPPC10, KCNJ8, ATXN7L2

Column: pcbi.1010761.s009.xlsx-Fib_GEMs-V4244
Genes (17): HSPB8, TRIQK, ADAMTS9, USP21, PDE9A, PAPPA, MED26, AEBP1, BCL6, SERPINF1, TMEM161B, ME2, CXADR, OCLN, TTC7A, TRMT10C, POLI

Column: pcbi.1010761.s009.xlsx-Fib_GEMs-V4245
Genes (19): CNOT4, CEPT1, AREL1, ZXDC, SEC23A, CPNE7, ZNF518B, SPRR2E, SELENOO, VPS41, GATAD1, ADA2, GLMN, PDE3B, SLPI, FAM219B, EID3, FDCSP, KLHL3

Column: pcbi.1010761.s009.xlsx-Fib_GEMs-V4246
Genes (14): RAMP3, GCA, CD74, SRRT, SMARCD3, RBP5, NFIB, MIDN, STX16, ZNF592, PPM1N, FBLN5, MANBA, TGFBR3L

Column: pcbi.1010761.s009.xlsx-Fib_GEMs-V4247
Genes (16): RAPGEF6, RBM45, MTERF1, LRRC8D, ATG2A, MPP7, RGS16, LMCD1, MYD88, TNFSF13B, ACTB, ERMAP, TEPSIN, PTER, GOLGB1, MPZ

Column: pcbi.1010761.s009.xlsx-Fib_GEMs-V4248
Genes (17): ZNF544, DYRK1A, S100A13, MAP3K14, ARMC8, TSLIG2, U2AF1L4, ETV2, LRRC58, POLI, KIZ, GATD3, TRIM52, FCGR2A, LMBRD2, RAB8B, BACH2

Column: pcbi.1010761.s009.xlsx-Fib_GEMs-V4249
Genes (16): FAM110D, TVP23C, LMBRD2, DTX3, FASTKD5, ZNF2, S100A8, LDLR, NAB1, TRPV2, ANGPT2, RNGTT, COL17A1, HYCC1, DGKH, LBH

Column: pcbi.1010761.s009.xlsx-Fib_GEMs-V4250
Genes (17): METAP1D, LINS1, LMO7, NQO1, DGKQ, YPEL1, SH3BGRL2, POU3F1, ING5, TMEM204, SORBS2, MTMR10, TNNT1, RASSF2, OSM, MAN2B1, WRN

Column: pcbi.1010761.s009.xlsx-Fib_GEMs-V4251
Genes (17): HENMT1, KCTD21, IL4I1, ZNF595, SVIL, MPEG1, NCOA1, BEST1, ASF1A, DERL3, RHBDF2, STRN3, SPTY2D1, TBC1D19, CES2, ALOX5AP, AREL1

Column: pcbi.1010761.s009.xlsx-Fib_GEMs-V4252
Genes (18): FXYD2, FXYD1, CHN2, CDA, P4HA2, ETV1, IFT38, KDM5C, TMEM63A, GCH1, CAMK2G, ENTPD1, PIGB, RCN3, POLR3A, TULP4, SF3A1, PTPN9

Column: pcbi.1010761.s009.xlsx-Fib_GEMs-V4253
Genes (16): LYPD3, RNF220, PPM1N, H2AC25, TOR1AIP1, IPO8, TRIM66, RNF138, ATP11B, TMEM106B, EPCAM, ANKS3, NDRG2, CKLF, AK5, SH2B3

Column: pcbi.1010761.s009.xlsx-Fib_GEMs-V4254
Genes (16): ZNF160, C3, ATP1B1, POLR3A, SKIC3, RABL2A, RIN3, PTCH2, NEIL1, NCK2, IFI44, ATG7, NCOA6, CFH, TMED8, APBB3

Column: pcbi.1010761.s009.xlsx-Fib_GEMs-V4255
Genes (18): LGALS3BP, SOCS5, ZNF512, KLRG1, GLCCI1, CHI3L1, LRP1, CPNE8, RGP1, CEP250, NEDD1, ARSD, APOBEC3D, AGGF1, ESYT2, HELZ, RFX7, PTGIR

Column: pcbi.1010761.s009.xlsx-Fib_GEMs-V4256
Genes (18): STRIP1, LRBA, CD7, GPAT4, IFITM10, EID3, CIART, DNAJC16, ENDOV, SUPV3L1, JCHAIN, CPSF7, ABHD2, HSD17B7, BGN, GALNT1, APH1B, COX18

Column: pcbi.1010761.s009.xlsx-Fib_GEMs-V4257
Genes (19): TMEM71, VHL, MED15, CNNM3, CYB561D2, GNG11, HOXD8, MRGPRF, FAM76B, CDK10, HYCC1, ZSCAN26, SLC60A2, TSGA10, STYX, MTM1, TMEM131L, AMZ1, RHOJ

Column: pcbi.1010761.s009.xlsx-Fib_GEMs-V4258
Genes (16): CTSZ, SAA1, MLXIP, ATXN7, INTS1, GAB1, FAR2, ZNF516, GM2A, STIM1, ULK1, ITGA5, PCGF3, GRAMD4, TOP2B, ZSCAN16

Column: pcbi.1010761.s009.xlsx-Fib_GEMs-V4259
Genes (19): SPARC, SUSD1, UBE2S, DTNBP1, PPP1R3E, ZNF518A, SDE2, MIOS, HERC5, MTMR11, ZNF597, URGCP, EEF1G, ZNF595, RAB27A, CKB, SAMTOR, TIPARP, PITX1

Column: pcbi.1010761.s009.xlsx-Fib_GEMs-V4260
Genes (16): SAT1, EEIG2, TRAPPC8, NNMT, FBRS, ZNF761, KRT19, PCOLCE, CNFN, PDE2A, SRGAP2, CXCL9, ABLIM1, EIF2AK3, ST3GAL1, PAXIP1

Column: pcbi.1010761.s009.xlsx-Fib_GEMs-V4261
Genes (15): TSHZ3, ZNF493, MEPCE, UBR3, ZNF287, PCYT1A, GATA2, PDPK1, COL6A1, FICD, H6PD, CNBD2, KRT17, GREM1, ZBTB16

Column: pcbi.1010761.s009.xlsx-Fib_GEMs-V4262
Genes (18): TCF4, SLFN12L, PDPR, DMXL1, VPS50, TBC1D24, TAF4, GPX3, PDS5A, CCNT2, RPS6KA4, ZNF787, ARID1A, LCOR, TVP23C, FBXO41, USF1, EXD3

Column: pcbi.1010761.s009.xlsx-Fib_GEMs-V4263
Genes (15): SPRY1, EXOSC6, ABHD10, SMYD4, GLMN, SEC24A, DIAPH2, PAPOLG, SCT, NR2F2, TECPR1, SIRAL2, PRCD, PIAS3, SEC24B

Column: pcbi.1010761.s009.xlsx-Fib_GEMs-V4264
Genes (18): TGFB3, NVL, TTC21A, CD38, GOLGA8A, AHR, SETD4, TOP2A, ZSCAN25, CHM, SMAD4, DENND5A, CRTC3, SP2, TMEM131L, PLXNA3, HK2, BEX5

Column: pcbi.1010761.s009.xlsx-Fib_GEMs-V4265
Genes (18): ZNF480, SAP25, SLC25A53, PPP6R1, ZNF281, SLC49A3, PHF6, ZNF839, AP5M1, MADD, MEMO1, ZNF786, CAAP1, USE1, SH3TC1, INHBA, GTPBP10, BRD3

Column: pcbi.1010761.s009.xlsx-Fib_GEMs-V4266
Genes (17): PLPP3, CHM, CYP1B1, GDF15, ANKRD36, MAPKAPK2, IGFBP5, ITCH, MICAL3, HDAC7, BCL3, SOCS5, NFIB, RYBP, HAUS3, SLFN12, ING5

Column: pcbi.1010761.s009.xlsx-Fib_GEMs-V4267
Genes (18): LINS1, BATF, H2AZ1, ZNF397, KSR1, C6orf136, KRT81, F8, IRAK2, SFT2D2, SLFN12, MEOX1, HACD1, TSPYL4, GCLC, S100A11, MAGEH1, DLL4

Column: pcbi.1010761.s009.xlsx-Fib_GEMs-V4268
Genes (17): AJM1, CRTC2, FAM8A1, TRMT2B, DST, NLRP1, TRMO, ZFYVE27, ZCCHC8, KDM1B, ADGRE2, GXYLT1, PHLDB3, CDS2, SAMTOR, MAP4K4, SDE2

Column: pcbi.1010761.s009.xlsx-Fib_GEMs-V4269
Genes (14): CACNB1, PDIK1L, ACAT1, INPP4A, MICAL2, MON2, TDRD3, SEC24B, FAM43A, LYVE1, ZNF773, PLCG1, TDP1, CEP135

Column: pcbi.1010761.s009.xlsx-Fib_GEMs-V4270
Genes (16): MEGF9, HNRNPLL, PPP3CB, ITPKB, STK38, CLEC2D, U2AF1, CLOCK, ADA, FKBP11, HIP1, RRAS2, KDM2B, ACTG2, MAGT1, BROX

Column: pcbi.1010761.s009.xlsx-Fib_GEMs-V4271
Genes (18): SLC2A4RG, ARRB1, LMNB1, MYD88, DENND4B, MMP11, CTDP1, CLCA2, LY75, ABL2, NBPF12, DERL3, ZNF345, SMCO4, DGCR2, DIDO1, AP5M1, KLF16

Column: pcbi.1010761.s009.xlsx-Fib_GEMs-V4272
Genes (17): PRXL2A, SEMA6A, COLEC12, CHERP, ITM2C, RP2, AGER, FAM117B, RETN, ANKRD44, TMEM65, VCAN, RNASEL, NHSL2, MAP3K10, PPP1R9B, TRAPPC9

Column: pcbi.1010761.s009.xlsx-Fib_GEMs-V4273
Genes (17): AOPEP, ENDOV, UFL1, NR2C2, BTN3A3, ACKR1, AGO3, NBPF20, S100A7, PROX1, DIDO1, DLG1, FGFBP3, ERCC6, CCL4L2, CYB561D2, CALML3

Column: pcbi.1010761.s009.xlsx-Fib_GEMs-V4274
Genes (14): ZNF865, LCAT, LPAR6, PPP1R3B, NUAK2, PLEKHG2, OTUD3, WWP2, FGF7, MAST4, EMILIN1, TFR2, ATP7A, TMEM65

Column: pcbi.1010761.s009.xlsx-Fib_GEMs-V4275
Genes (17): CPNE2, MEX3C, MMP10, SBF1, BRD10, SPATA6, SERPINA1, SRGAP2B, TNK2, MT1M, ACKR3, CLDN7, TAF1A, ZNF875, DGKA, SCLT1, PATL2

Column: pcbi.1010761.s009.xlsx-Fib_GEMs-V4276
Genes (17): ARSB, CDC42EP4, RAB30, TBCD, ACE, STAU2, ADA2, SLFN12, DBT, TRIM41, SLC16A11, NR2F1, CCNG2, RNF111, CHRNB1, NR1D2, KMT2B

Column: pcbi.1010761.s009.xlsx-Fib_GEMs-V4277
Genes (17): TMEM204, TSC1, SCYL3, SLC7A5, RFXAP, ZNF527, GGA2, MAFF, PRKCA, CUTC, ADGRL4, PAK1, SRD5A3, MAP3K11, KBTBD3, SEMA3B, TMEM170B

Column: pcbi.1010761.s009.xlsx-Fib_GEMs-V4278
Genes (16): FTH1, ARHGEF9, MARF1, ETFDH, PROB1, PDE4A, INTS6L, SMYD4, TMEM45A, DUSP4, NAP1L2, UNC119, SPOCK2, PEAR1, ST8SIA1, DGKD

Column: pcbi.1010761.s009.xlsx-Fib_GEMs-V4279
Genes (17): BRCC3, ZNF880, TBL1X, BCOR, PBRM1, VWF, TRIM59, BCKDHA, NVL, KDM3A, NADK, ANGEL2, NOTCH4, DUSP28, MED13, NLRP1, ZNF528

Column: pcbi.1010761.s009.xlsx-Fib_GEMs-V4280
Genes (16): NRGN, PAN3, CYB5D2, LRRC75A, TAFA2, NR4A3, DDX10, PROSER3, CYB5R5, TPM1, UAP1, DIO2, CTSB, ASAP1, TNC, ZNF263

Column: pcbi.1010761.s009.xlsx-Fib_GEMs-V4281
Genes (11): USP36, RFNG, F8A3, ERMP1, NCOA7, ZC3H10, CBLB, BCAM, TIGD1, PEX1, KCNE4

Column: pcbi.1010761.s009.xlsx-Fib_GEMs-V4282
Genes (19): ZNF550, LDB2, ITM2C, PLXNA3, ITGA1, TCOF1, CXCL14, C1R, KLHL28, ALDH3B1, PAXBP1, PRSS8, RASA1, PRDM8, GUCY1A1, SMPD1, IL4R, PFKFB4, DSC2

Column: pcbi.1010761.s009.xlsx-Fib_GEMs-V4283
Genes (17): SPON2, ZNF83, DYSF, SNTB2, MNDA, GPAT4, ARID2, TRIM41, PDE9A, LEAP2, APOL1, CYB5R5, VPS39, NFATC2IP, CLDND2, S100B, UBASH3B

Column: pcbi.1010761.s009.xlsx-Fib_GEMs-V4284
Genes (15): ZBTB44, KCTD20, MOAP1, MAP2K6, CRY1, ZBTB33, LRRC37B, FHL1, DPT, SLCO3A1, CCN5, HUWE1, ZBTB14, MCTP2, TOP3B

Column: pcbi.1010761.s009.xlsx-Fib_GEMs-V4285
Genes (16): ID4, DUSP23, LAYN, SGPP1, NFE2L3, NBPF9, CMC1, C3, RIC1, IFI44L, H3C10, SYT5, NRROS, KCNJ2, MAN2C1, RABL2A

Column: pcbi.1010761.s009.xlsx-Fib_GEMs-V4286
Genes (17): ABHD10, NFATC2IP, MIB1, YPEL4, ZSWIM1, ZNF605, DGCR6, VIM, IL17RA, BIRC3, COX7A1, TBC1D24, SPRR3, ZSCAN12, STK24, GALT, HS3ST3B1

Column: pcbi.1010761.s009.xlsx-Fib_GEMs-V4287
Genes (17): ABR, PIEZO1, TENT5A, MAP7D3, CHERP, CENPB, IDNK, TMEM65, INAFM2, ZMYND11, WDR26, TRIM21, HEY1, SPIN4, RALGAPA2, TNFRSF25, USP28

Column: pcbi.1010761.s009.xlsx-Fib_GEMs-V4288
Genes (15): GALNT10, KIAA0319L, ARMCX4, NAB1, MARF1, OSBPL11, CKS2, RNASE1, IL33, DHRS3, PECR, EHBP1L1, CRABP1, RXRA, PRR7

Column: pcbi.1010761.s009.xlsx-Fib_GEMs-V4289
Genes (15): CDKN1A, INSIG1, CNOT11, BAG3, C19orf47, FBXO42, TANGO2, NMT2, ARRDC2, PAN3, GLT1D1, PIK3R1, ATP6V0A1, TCN2, TNFRSF21

Column: pcbi.1010761.s009.xlsx-Fib_GEMs-V4290
Genes (18): SMPD1, ELK3, CYP4V2, ZNF585A, F3, LEMD3, ASNS, DIPK2B, OSGEPL1, APH1B, ATG9A, PREX1, PIKFYVE, SLC27A3, ASTE1, CTDP1, ZNF569, MFHAS1

Column: pcbi.1010761.s009.xlsx-Fib_GEMs-V4291
Genes (14): PIK3C3, NR2C2, MYL11, LRRC15, PPIC, ZNF181, ZZEF1, CATSPER2, TOX, NADSYN1, PPP3R1, UBQLN2, BRD10, SHLD2

Column: pcbi.1010761.s009.xlsx-Fib_GEMs-V4292
Genes (19): COL1A1, TRIB2, GGA2, SELP, RNF41, NPAT, ZMYM6, SGIP1, PPP6R3, SOD3, YPEL4, NQO1, PDS5B, TMPRSS2, RFX3, SAXO6, POU5F2, MBD2, CCND2

Column: pcbi.1010761.s009.xlsx-Fib_GEMs-V4293
Genes (18): ERGIC1, PDE6G, ABTB3, ZSCAN5A, PPIF, ZNF626, SNAI2, PATL2, PEX26, SOX4, FSCN1, SMCO4, COL1A2, TRIB3, GNL3L, SHLD1, CCL4, DCN

Column: pcbi.1010761.s009.xlsx-Fib_GEMs-V4294
Genes (17): HARBI1, PIBF1, GSTP1, SCAF8, FAM76B, MCM3, TAOK2, NRAS, STX1A, RNASEK, STC2, SGK1, TRAFD1, S100A6, RAB11FIP1, PIEZO2, AP4S1

Column: pcbi.1010761.s009.xlsx-Fib_GEMs-V4295
Genes (17): RBM47, AP4S1, DYRK2, ZFPM1, RRM2B, LACTB, PLEKHO2, CCDC159, CDK17, BEX3, TNK2, RELCH, LY6D, LYN, SF3A1, GTPBP2, NCF1

Column: pcbi.1010761.s009.xlsx-Fib_GEMs-V4296
Genes (18): AGFG2, MVB12B, DHRS3, CCDC186, SLC8B1, PGF, CYP27A1, TMEM156, PATZ1, ZNF671, ACTB, P2RX1, CD55, ASPHD2, PCLAF, GCC1, PRDM15, CUL4B

Column: pcbi.1010761.s009.xlsx-Fib_GEMs-V4297
Genes (17): KDM3B, MTREX, OTULINL, CCL20, ENPP2, ZKSCAN8, KCTD13, PLXDC1, CGRRF1, ASAH1, SP140L, KRT18, FAM13C, ABCB10, STAT2, SAMD9, RFTN1

Column: pcbi.1010761.s009.xlsx-Fib_GEMs-V4298
Genes (17): ZXDC, MYSM1, PGGT1B, SMG6, NBAS, WDR27, KRABD2, GLMN, ATP11B, ARHGAP25, IER3, ZC3H8, ATP1B1, HDAC7, GMEB1, IPO8, LPGAT1

Column: pcbi.1010761.s009.xlsx-Fib_GEMs-V4299
Genes (17): ICAM1, ZNF16, NEFL, ANGEL2, ZNF790, CALD1, IRAK1, PTGES, OCEL1, LAMA4, AQR, ZSWIM6, CSTA, CD59, RAD54L2, LAMB3, ADIRF

Column: pcbi.1010761.s009.xlsx-Fib_GEMs-V4300
Genes (17): ACE, IFIT5, SLC2A4RG, DTX3, DDX10, PNPLA6, HYAL2, MICA, ZBTB21, PTPRJ, ZNF568, ZKSCAN3, BEX5, FAM193A, POLR1F, PRPF3, FAM184A

Column: pcbi.1010761.s009.xlsx-Fib_GEMs-V4301
Genes (18): PLXNC1, CFH, R3HDM2, ANKRD49, OLFML2B, ZNG1E, AGAP4, PHF21A, TIGIT, BBS9, LYG2, ZBTB7B, CLN8, METTL22, DXO, STS, JDP2, EGR3

Column: pcbi.1010761.s009.xlsx-Fib_GEMs-V4302
Genes (16): SEZ6, FAM111A, USP51, TMEM80, CPA5, AKTIP, GPATCH1, SNAI1, KIF13B, ADARB1, UNK, ZDHHC17, PILRA, FANK1, SCPEP1, SFI1

Column: pcbi.1010761.s009.xlsx-Fib_GEMs-V4303
Genes (15): ATP6V1E2, SAA1, TMSB15B, RYBP, KCNE1, PBXIP1, EPB41, RNF125, NISCH, FILIP1, PTP4A3, NICN1, SLC38A10, RBM14, CCAR2

Column: pcbi.1010761.s009.xlsx-Fib_GEMs-V4304
Genes (19): IL21R, RMND5A, TCEANC2, TTC31, PAN3, ROBO4, ZNF700, PRSS27, PI4KB, SACM1L, TLR5, GALK2, ATP6V0A1, ATG13, ABHD13, CCDC14, ZNF548, GEMIN7, IFITM1

Column: pcbi.1010761.s009.xlsx-Fib_GEMs-V4305
Genes (16): TUT7, PHF12, PDPN, GPD1L, ZNF552, SEMA3A, GRAMD1B, ABI3, DENND4C, GNAQ, ZNF689, SRCAP, GRK5, HEXD, BLTP3A, ABHD14A

Column: pcbi.1010761.s009.xlsx-Fib_GEMs-V4306
Genes (17): XPO6, SULT2B1, CBFA2T2, TNFSF10, FOXO4, SWSAP1, CD36, CA11, SMURF2, ZNF776, SIRAL2, GGA3, DSE, C11orf71, PCSK5, ZNF410, TXNDC11

Column: pcbi.1010761.s009.xlsx-Fib_GEMs-V4307
Genes (18): STMN3, EXTL3, STAT4, HELZ2, RNF14, TMEM260, DNAJC13, KAT7, PI4KA, RADX, TIRAP, CAV2, FANK1, TRPV2, LHPP, ZNF566, PTP4A3, FRAT2

Column: pcbi.1010761.s009.xlsx-Fib_GEMs-V4308
Genes (18): LYN, FBXO44, ZNF28, PPWD1, ZNF738, MMRN1, CCRL2, GTF2H2C, POGZ, IGFBP4, TRIM23, TAB3, TYMS, RPUSD2, PI3, LSM14B, DNAH1, RCHY1

Column: pcbi.1010761.s009.xlsx-Fib_GEMs-V4309
Genes (17): NOP9, IFITM10, MDK, CDKN2C, LSR, AP1G1, FYCO1, TRIQK, DENND11, ZNF426, LARP4B, ZC3H10, SCAF4, CDKN2D, HUWE1, CHD8, BTBD9

Column: pcbi.1010761.s009.xlsx-Fib_GEMs-V4310
Genes (19): GNL3L, NBPF15, DHX38, BEX2, SYNE2, PTGS2, STK24, EMILIN2, TRAPPC14, CSAD, ATF1, INTS4, TFCP2, MOB1B, RALGDS, CPT1A, SQLE, ABCB10, STIM1

Column: pcbi.1010761.s009.xlsx-Fib_GEMs-V4311
Genes (17): TBL1X, CXADR, LTB4R, ATP10D, CLDN11, RLF, RAB9A, ZKSCAN1, ADAT1, ZNF668, CAVIN2, TRIM52, ZNF84, GATD3, YPEL1, YOD1, SNAI2

Column: pcbi.1010761.s009.xlsx-Fib_GEMs-V4312
Genes (16): RAI14, TRMT1, ZC3H12A, ABCC10, POLG2, CBLB, PIAS2, H2BC15, XAB2, GTSF1, C2orf42, BRWD3, IRGQ, BCL6, C2, UNC13D

Column: pcbi.1010761.s009.xlsx-Fib_GEMs-V4313
Genes (18): TMEM135, EPHX2, MNT, TPPP3, EXD3, GRK3, ZBTB25, ABI3, MRPL1, HHEX, PRR14L, S100A16, PTPRJ, ASPN, SC5D, UBE2V1, AOC1, MAML3

Column: pcbi.1010761.s009.xlsx-Fib_GEMs-V4314
Genes (16): SATB1, S100A2, HIP1R, CHRNE, ETNK1, BAG5, SCN1B, TOR4A, KRT16, GALNT1, SKIC2, ZSWIM9, TMEM45A, S100A11, CHMP7, TRIM4

Column: pcbi.1010761.s009.xlsx-Fib_GEMs-V4315
Genes (19): VPS45, SMIM8, HPS3, CCP110, CGRRF1, CEMIP2, RPL7, UBE2S, CCDC136, SLC4A8, C2orf68, C1R, ZNF784, DNAJC16, RIC8B, CAPN15, TP53INP2, IGSF8, CCDC91

Column: pcbi.1010761.s009.xlsx-Fib_GEMs-V4316
Genes (17): UBN2, TXNDC11, CHN1, MYL5, WDR11, AKAP10, RTKN2, MT1X, AP5B1, EVI5L, ZNF212, ZNF264, IL7R, CEP290, LDB2, INTS3, S1PR1

Column: pcbi.1010761.s009.xlsx-Fib_GEMs-V4317
Genes (19): FKBP11, RABGAP1, KBTBD7, CHD7, METTL22, SLC6A16, TIFA, CMC1, GAS1, PASK, GBP1, TNC, SETD2, ZDHHC21, GALT, CCAR2, TRAFD1, MMP17, YBEY

Column: pcbi.1010761.s009.xlsx-Fib_GEMs-V4318
Genes (17): DCN, MAN2B1, EML2, NCOA2, RBKS, SYNGR1, NDRG2, AP1S2, ZNF362, PURA, LFNG, METTL17, CRYZL1, PTN, GPRIN3, ID4, WNT2

Column: pcbi.1010761.s009.xlsx-Fib_GEMs-V4319
Genes (12): KCTD7, PTPRB, ZNF287, PHF12, NEO1, PHC1, CARF, ULK1, STAT5B, NFKBIA, PLPPR2, PDZK1IP1

Column: pcbi.1010761.s009.xlsx-Fib_GEMs-V4320
Genes (14): ATXN2, DPP4, DCP2, TMEM100, RCOR1, ARHGAP12, KLHL27, ABHD10, SLC45A3, BLVRB, CA2, PGBD4, RPS29, DIO2

Column: pcbi.1010761.s009.xlsx-Fib_GEMs-V4321
Genes (19): PCBP3, LYNX1, APOBEC3C, DOT1L, RGS14, HMBOX1, COL15A1, ZNF568, FLVCR2, ADNP2, CD86, LAPTM4A, ZNF611, FBXO42, TWIST2, YPEL4, HELQ, LACTB, MILR1

Column: pcbi.1010761.s009.xlsx-Fib_GEMs-V4322
Genes (15): ZNF487, RELCH, SULF1, GABARAPL1, ZNF669, ZMYND8, DOCK2, MOSPD2, TCF7L2, POLR3E, CHD8, RGS18, PGAP1, AGGF1, FUT4
